Paper: PMC12810152
Gene lists read by software from the paper's tables and supplementary files (Rummagene). Names were converted to human gene symbols, whatever the organism studied; row order is not kept.

Column: nihms-2130448.nxml-Table_1-Human
Genes (25): ATM ATR BLM BRCA2 CHEK2 DMC1 DNA2 DYNLL1 EXO1 FANCM FBH1 FIGNL1 GEN1 HELB HELLS PARPBP PIF1 PRDM9 RAD51 RAD54L RADX RECQL5 RTEL1 SPO11 WRN
